Source: Rummagene, which extracts columns of genes from supplementary tables. Genes are given as human symbols even where the study used another organism, and not in the table's order.

Genes (15): COL10A1, LHB, UGT1A1, PRL, NDP, SERPINE1, PTH, AGA, SERPINA7, CTSK, CTLA4, PRSS1, GRN, LIPA, TGFB1
Column: ijms-21-02538.nxml--Gene

Paper: PMC7177344
